Paper: PMC7862176
Source: Rummagene, which extracts columns of genes from supplementary tables. Genes are given as human symbols even where the study used another organism, and not in the table's order.

Column: CTM2-11-e304-s001.docx-2-Gene_name
Caption: Supporting information  Click here for additional data file
Genes (12): BICDL1, EXOC3, NAV2, NBPF3, NRAP, NRXN1, PTPN3, SUN3, THSD7A, TMEM132C, ZNF407, ZNF704
